Source: Rummagene, which extracts columns of genes from supplementary tables. Genes are given as human symbols even where the study used another organism, and not in the table's order.

Genes (10): S100A8, CXCL12, LAMP3, SPP1, CD44, ACVR1B, RAMP3, CD74, CCN4, PIK3CD
Column: v1.xml-Table_2-Gene_Name

Paper: PMC13566571
